Paper: PMC10545891 (part 2 of 5)
Gene lists read by software from the paper's tables and supplementary files (Rummagene). Names were converted to human gene symbols, whatever the organism studied; row order is not kept.

Column: CTM2-13-e1429-s002.xls-Table_S4-Unnamed_7
Caption: cells, unbiasedly determined by their gene profiles and canonical markers (Figure 1C and Table **S3**)  Supporting Information  Click here for additional data file
Genes (1919): AAAS, ABCC1, ABHD15, ABHD17A, ABI3, ABLIM1, ABRACL, ACAA2, ACADVL, ACAN, ACAT2, ACOT7, ACP1, ACP5, ACTB, ACTG1, ACTN4, ACTR2, ACTR3, ADAM10, ADAM19, ADAM8, ADD3, ADGRE5, ADGRG1, ADI1, ADIRF, ADSS2, AEBP1, AFF3, AFF4, AGPAT5, AGTRAP, AHCY, AHNAK, AHR, AHSA1, AIF1, AIP, AKIRIN2, AKNA, AKR1B10, AKT1, ALAS1, ALDH16A1, ALDOA, ALDOC, ALG3, ALOX5AP, ALYREF, AMD1, ANAPC11, ANKRD10, ANKRD12, ANKRD13D, ANKRD37, ANP32A, ANP32B, ANP32E, ANTXR2, ANXA1, ANXA11, ANXA2, ANXA2R, ANXA5, ANXA6, ANXA7, AOAH, AP1S2, AP2S1, APEX1, APLP2, APMAP, APOBEC3C, APOBEC3G, APOBEC3H, APOC1, APOD, APOE, APP, APPL1, AQP3, AREG, ARF6, ARHGAP10, ARHGAP15, ARHGAP9, ARHGDIA, ARHGDIB, ARHGEF3, ARHGEF7, ARID1B, ARID4A, ARID5A, ARID5B, ARL4A, ARL4C, ARL6IP1, ARL6IP4, ARL6IP5, ARL6IP6, ARPC1A, ARPC1B, ARPC2, ARPC3, ARPC4, ARPC5, ARPC5L, ARRB2, ARRDC2, ASAH1, ASF1B, ASPH, ASXL1, ATAD2, ATF3, ATF4, ATL3, ATM, ATOX1, ATP1B1, ATP1B3, ATP5F1A, ATP5F1B, ATP5F1C, ATP5F1D, ATP5F1E, ATP5IF1, ATP5MC2, ATP5MC3, ATP5ME, ATP5MF, ATP5MJ, ATP5PB, ATP5PD, ATP5PF, ATP5PO, ATP6V0B, ATP6V0C, ATP6V0E1, ATP6V1B2, ATRAID, ATRX, AUP1, AZIN1, B2M, B4GALT1, BACC1, BAG3, BANF1, BATF, BAZ1A, BAZ1B, BBLN, BCAS2, BCL2, BCL3, BECN1, BEX3, BFAR, BHLHE40, BIN2, BIRC3, BLOC1S1, BLVRA, BNIP3, BOLA3, BPTF, BRD2, BRI3, BRK1, BSG, BST2, BTG1, BTG2, BTG3, BTN3A2, BUB3, BZW1, C12orf75, C1QA, C1QB, C1QBP, C1QC, C1QTNF3, C1orf162, C1orf21, C20orf204, CA2, CA3, CAB39, CACYBP, CALM1, CALM3, CALR, CALU, CAMTA1, CANX, CAP1, CAPG, CAPZA2, CAPZB, CARD16, CARHSP1, CASK, CASP1, CASP3, CASP8, CASP8AP2, CAT, CAV1, CAV2, CBFB, CBLB, CBR1, CBX3, CBX5, CCDC107, CCDC12, CCDC167, CCDC69, CCDC71L, CCDC90B, CCL20, CCL3, CCL4, CCL4L2, CCL5, CCM2, CCN1, CCN2, CCND1, CCND2, CCND3, CCNDBP1, CCNG2, CCNH, CCNI, CCNL1, CCR6, CCR7, CCR8, CCT2, CCT3, CCT4, CCT5, CCT6A, CCT8, CD109, CD164, CD2, CD24, CD247, CD27, CD28, CD300A, CD320, CD3D, CD3E, CD3G, CD4, CD40LG, CD44, CD47, CD48, CD5, CD52, CD53, CD55, CD58, CD59, CD6, CD63, CD68, CD69, CD7, CD74, CD81, CD82, CD83, CD8A, CD8B, CD99, CDC123, CDC25B, CDC42, CDC42EP3, CDC42SE1, CDK2AP1, CDK2AP2, CDK4, CDKN1A, CDKN1B, CDKN2A, CDKN2D, CDT1, CDV3, CEBPD, CELF2, CENPC, CENPF, CENPK, CENPM, CENPU, CENPX, CERK, CFAP36, CFH, CFL1, CFLAR, CGAS, CHCHD10, CHCHD2, CHD1, CHD2, CHEK1, CHKA, CHMP1B, CHMP2A, CHMP4A, CHORDC1, CHST11, CHST12, CHURC1, CIAO2A, CIB1, CIRBP, CISH, CITED2, CITED4, CKLF, CKS1B, CKS2, CLDND1, CLEC2B, CLEC2D, CLIC1, CLIC3, CLK1, CLSPN, CLTA, CLU, CMC1, CMC2, CMTM3, CMTM6, CMTM7, CNIH1, CNN2, CNN3, CNOT2, CNPY2, CNPY3, COL2A1, COMMD4, COMMD7, COMT, COMTD1, COPS3, COPS6, CORO1A, CORO1B, COTL1, COX16, COX17, COX20, COX5A, COX5B, COX6A1, COX6C, COX7A1, COX7A2L, COX7B, COX7C, COX8A, COXFA4, COXFA4L2, CPNE1, CREB3L2, CRELD2, CREM, CRIP1, CRTAM, CRTAP, CRYAB, CRYBG1, CSF2, CSK, CSNK1D, CSNK2B, CSRNP1, CSRP1, CST3, CST7, CSTB, CTBP1, CTLA4, CTNNB1, CTR9, CTSA, CTSB, CTSC, CTSD, CTSH, CTSL, CTSS, CTSW, CTSZ, CWC27, CX3CR1, CXCR3, CXCR4, CXCR6, CXXC5, CYB5A, CYBA, CYC1, CYCS, CYLD, CYRIB, CYTH1, CYTIP, DAD1, DARS1, DAZAP1, DBI, DBNL, DCAF11, DCTPP1, DCXR, DDB1, DDB2, DDIT3, DDIT4, DDOST, DDX17, DDX21, DDX24, DDX39A, DDX3Y, DEDD2, DEK, DENND2D, DGKZ, DHFR, DHRS3, DHRS4L2, DHRS7, DHX36, DLL1, DNAJA1, DNAJA4, DNAJB1, DNAJB4, DNAJB6, DNAJB9, DNAJC1, DNAJC15, DNAJC8, DNAJC9, DNMT1, DNPH1, DNTTIP2, DOK2, DPP4, DPP9, DRAP1, DST, DSTN, DTYMK, DUSP1, DUSP16, DUSP2, DUSP4, DUSP5, DUSP6, DUT, DYM, DYNC1I2, DYNLL1, DYNLRB1, DYNLT2B, E2F1, EBP, ECH1, ECHS1, ECRG4, EEF1A1, EEF1B2, EEF1G, EEF2, EFEMP1, EFHD2, EGR1, EID1, EIF1AX, EIF1AY, EIF3A, EIF3D, EIF3E, EIF3G, EIF3I, EIF3L, EIF4A1, EIF4A2, EIF4A3, EIF4B, EIF4EBP1, EIF5, EIF5A, EIF5B, ELL2, ELOVL5, EML4, EMP2, EMP3, ENO1, ENSA, EPC1, EPRS1, EPSTI1, ERH, ERI3, ERLEC1, ERN1, ERO1A, ERP29, ESYT1, ESYT2, ETFA, ETHE1, ETS1, ETV3, EVI2A, EVL, EWSR1, FABP5, FAM107B, FAM110A, FAM117A, FAM177A1, FAS, FBL, FBLN7, FBXO34, FCER1G, FCGR3A, FCMR, FCRL6, FDFT1, FDPS, FEN1, FERMT3, FGFBP2, FGFR1OP2, FGR, FH, FIBP, FIS1, FKBP11, FKBP1A, FKBP2, FKBP4, FKBP5, FLNA, FLT3LG, FMOD, FN1, FN3KRP, FNBP1, FOS, FOSB, FOSL2, FOXN3, FOXO1, FOXP1, FOXP3, FPGS, FTH1, FTL, FUS, FXYD5, FYB1, FYN, FYTTD1, G3BP1, G3BP2, GABARAP, GABARAPL1, GADD45A, GADD45B, GADD45G, GADD45GIP1, GAPDH, GATA3, GBP2, GBP4, GBP5, GDE1, GDI2, GET3, GFUS, GGCT, GIMAP4, GIMAP7, GINS2, GK, GLCCI1, GLIPR2, GLO1, GLRX, GLRX5, GLUL, GMFG, GNA13, GNA15, GNAI2, GNAI3, GNAQ, GNAS, GNG2, GNG5, GNLY, GNPTAB, GOLGA8B, GPAA1, GPBP1, GPI, GPR174, GPR183, GPR65, GPS2, GPSM3, GPX4, GRAMD1A, GRB2, GRINA, GRN, GRSF1, GSN, GSPT1, GSTK1, GSTO1, GSTP1, GTF3A, GTF3C6, GUK1, GUSB, GYG1, GYPC, GZMA, GZMB, GZMH, GZMK, GZMM, H1-10, H1-2, H2AJ, H2AX, H2AZ1, H2AZ2, H3-3A, H3-3B, H4C3, HACD3, HAUS1, HAX1, HBP1, HCFC1, HCFC1R1, HCLS1, HCST, HDAC1, HDDC2, HDGF, HDLBP, HELLS, HERPUD1, HIGD2A, HINT1, HINT2, HIPK2, HIRIP3, HLA-A, HLA-B, HLA-C, HLA-DMA, HLA-DPA1, HLA-DPB1, HLA-DQA1, HLA-DQB1, HLA-DRA, HLA-DRB1, HLA-DRB5, HLA-E, HLA-F, HM13, HMGA1, HMGB1, HMGB2, HMGN1, HMGN2, HMGN3, HMOX2, HNRNPA0, HNRNPA1, HNRNPA2B1, HNRNPA3, HNRNPAB, HNRNPC, HNRNPD, HNRNPDL, HNRNPF, HNRNPH3, HNRNPK, HNRNPL, HNRNPLL, HNRNPM, HNRNPR, HNRNPU, HNRNPUL2, HOOK2, HOPX, HPF1, HPGDS, HPRT1, HSBP1, HSD17B10, HSH2D, HSP90AA1, HSP90AB1, HSP90B1, HSPA1A, HSPA1B, HSPA4, HSPA5, HSPA6, HSPA8, HSPB1, HSPD1, HSPE1, HSPH1, ICAM1, ICAM3, ICOS, ID2, ID3, IDH2, IDH3G, IDI1, IER2, IER3, IER3IP1, IER5, IER5L, IFI16, IFI27L1, IFI27L2, IFI30, IFI6, IFITM1, IFITM2, IFITM3, IFNAR2, IFNG, IFNGR1, IFRD1, IFT25, IFT57, IGFBP2, IGFBP4, IGFLR1, IKZF2, IKZF3, IL10RA, IL12RB1, IL13, IL16, IL17RB, IL1R1, IL2RA, IL2RB, IL2RG, IL32, IL4I1, IL6ST, IL7R, ILF2, ILK, IMPDH1, IMPDH2, INPP4A, INPP4B, INTS6, IQGAP1, IQGAP2, IRF1, IRF2BP2, IRF9, IRS2, ISCU, ISG15, ISG20, ISOC1, ITGAE, ITGAL, ITGB1, ITGB2, ITK, ITM2A, ITM2B, ITM2C, IVNS1ABP, JAK1, JAML, JMJD6, JMY, JUN, JUNB, JUND, KAT6B, KDELR1, KDELR2, KDM5B, KDM6B, KIAA1143, KIF22, KIF5B, KIR2DL4, KIT, KLF11, KLF13, KLF2, KLF6, KLHL6, KLRB1, KLRC1, KLRC2, KLRC3, KLRD1, KLRF1, KLRG1, KLRK1, KMT2E, KPNA2, KPNB1, KRT13, KRT18, KRT19, KRT8, KRT81, KRT86, LAG3, LAGE3, LAIR2, LAMP1, LAMTOR4, LAP3, LAPTM4A, LAPTM4B, LAPTM5, LASP1, LAT2, LAYN, LBH, LCK, LCP1, LDHA, LDHB, LEF1, LEPROTL1, LETMD1, LFNG, LGALS1, LGALS3, LHPP, LIF, LIG1, LIMD2, LIME1, LIMS1, LITAF, LMBRD1, LMNA, LMNB1, LMO4, LOC102724023, LRP10, LSM2, LSM3, LSM4, LSM5, LSM6, LSP1, LST1, LTA, LTA4H, LTAP1, LTB, LUC7L3, LY6E, LYAR, LYPLA2, LYST, MACF1, MACROH2A1, MAD2L2, MAF, MAFF, MAGOHB, MAL, MAN1A2, MANF, MAP1LC3B, MAP2K1, MAP2K2, MAP3K8, MAP4K2, MAPK1, MAPK1IP1L, MAPKAPK2, MAPKAPK3, MAPRE2, MAT2B, MATK, MAZ, MBNL2, MBOAT7, MBP, MCL1, MCM2, MCM3, MCM4, MCM5, MCM6, MCM7, MCMBP, MCTP2, MCUB, MCUR1, MDFIC, MDH1, MDH2, MEA1, MED30, METRNL, METTL26, METTL9, MFGE8, MFNG, MGAT1, MGAT4A, MGAT5, MGST1, MGST3, MIA, MICOS10, MID1IP1, MIDN, MIF, MIS18BP1, MKI67, MKNK2, MLEC, MLF2, MLST8, MOB4, MORF4L2, MPG, MPHOSPH8, MRGPRX3, MRPL11, MRPL14, MRPL16, MRPL17, MRPL18, MRPL20, MRPL3, MRPL33, MRPL37, MRPL51, MRPL54, MRPL57, MRPS21, MRPS24, MRPS26, MRPS33, MRPS6, MSH2, MSN, MT-ATP8, MT-CO1, MT-CO2, MT-CO3, MT-CYB, MT-ND3, MT-ND4, MT-ND4L, MT-ND5, MT-ND6, MT1E, MT1X, MT2A, MTA2, MTCH1, MTCH2, MTHFD1, MTHFD2, MXD4, MXRA7, MYADM, MYBL1, MYC, MYCBP, MYCBP2, MYDGF, MYH9, MYL12A, MYL12B, MYL6, MYLIP, MYO1F, MYO1G, MZT2A, MZT2B, NAA20, NACA, NAGK, NAMPT, NAP1L1, NAP1L4, NASP, NBDY, NBL1, NCAPD3, NCF1, NCF4, NCK2, NCOA7, NCOR2, NCR2, NCR3, NDFIP1, NDFIP2, NDUFA13, NDUFA2, NDUFA3, NDUFA6, NDUFA7, NDUFA9, NDUFAB1, NDUFAF8, NDUFB1, NDUFB10, NDUFB11, NDUFB2, NDUFB4, NDUFB5, NDUFB6, NDUFB7, NDUFC1, NDUFC2, NDUFS6, NDUFS8, NDUFV1, NDUFV2, NEDD8, NEDD9, NENF, NEU1, NFAT5, NFATC2, NFATC2IP, NFE2L2, NFIL3, NFKB1, NFKB2, NFKBIA, NFKBIZ, NGRN, NHERF1, NHP2, NIBAN1, NICOL1, NINJ1, NKG7, NLRC5, NME1, NME2, NME3, NMRK1, NOLC1, NONO, NOP10, NOP16, NOP53, NOP56, NOP58, NOSIP, NPC2, NPM1, NR1D2, NR3C1, NR4A1, NR4A2, NR4A3, NRIP1, NRM, NSD3, NSMCE1, NUCB1, NUCB2, NUCKS1, NUCLEOLIN, NUDC, NUDT1, NUDT21, NUDT4, NUDT5, NUP210, NUPR1, NUTF2, NXT1, OASL, OAZ1, OCIAD2, ODC1, ODF2L, OFD1, OGA, OST4, OSTC, OSTF1, OTUD5, OXCT1, OXNAD1, P2RY10, P2RY8, P4HB, PA2G4, PABPC1, PABPC4, PABPN1, PAFAH1B3, PAICS, PAIP2, PAK2, PAQR4, PARK7, PARP8, PAXX, PBX4, PBXIP1, PCBP1, PCBP2, PCED1B, PCLAF, PCNA, PDCD2, PDCD4, PDCD5, PDCL3, PDE1A, PDE4B, PDE4D, PDE7A, PDIA3, PDIA6, PDLIM1, PDZD11, PEBP1, PELI1, PER1, PERP, PET100, PFDN1, PFDN6, PFKFB3, PFKL, PFN1, PGAM1, PGK1, PGLS, PGP, PHACTR2, PHB1, PHF11, PHF19, PHF20, PHF5A, PHLDA1, PHPT1, PHTF2, PHYKPL, PIGT, PIK3CD, PIK3IP1, PIK3R1, PIM1, PIM2, PIM3, PKM, PKN1, PLAAT4, PLAC8, PLAUR, PLD3, PLEK, PLEKHA2, PLIN2, PLK3, PLP2, PLPP1, PLSCR1, PLSCR3, PMAIP1, PMF1, PMVK, PNISR, PNP, PNPLA2, PNRC1, POLD2, POLE4, POLR2I, POLR2L, POLR3K, POMP, PPA1, PPDPF, PPIA, PPIB, PPIH, PPM1B, PPM1G, PPP1CA, PPP1CB, PPP1CC, PPP1R12A, PPP1R14B, PPP1R15A, PPP1R18, PPP1R2, PPP2CA, PPP2R5C, PPP3CA, PPP3CC, PPP6R1, PRDM1, PRDX1, PRDX2, PRDX3, PRDX5, PRDX6, PRELID1, PRELP, PREX1, PRF1, PRKACB, PRKAR1A, PRKCH, PRKCSH, PRKDC, PRMT1, PRMT2, PRMT9, PRNP, PRPF38A, PRPF6, PRR5, PRRC2A, PRSS23, PSAP, PSIP1, PSMA1, PSMA2, PSMA3, PSMA5, PSMA6, PSMA7, PSMB1, PSMB10, PSMB2, PSMB3, PSMB4, PSMB6, PSMB7, PSMB8, PSMB9, PSMC3, PSMC5, PSMD11, PSMD13, PSMD14, PSMD2, PSMD7, PSMD8, PSME1, PSME2, PSMF1, PSTPIP1, PTGDR, PTGDR2, PTGER2, PTGER4, PTGES3, PTMA, PTMS, PTPN1, PTPN18, PTPN22, PTPN4, PTPN6, PTPN7, PTPRC, PTPRCAP, PTPRE, PTPRJ, PTTG1, PTTG1IP, PYCARD, PYHIN1, QKI, RAB10, RAB11B, RAB11FIP1, RAB1B, RAB29, RAB3B, RAB5C, RAB5IF, RABAC1, RAC1, RAC2, RACK1, RAD21, RAD23A, RALA, RALBP1, RALY, RAN, RANBP1, RANBP2, RANBP9, RAP1A, RAP1B, RAPGEF5, RARRES2, RASA2, RASA3, RASAL3, RASD1, RASGRP1, RASSF1, RBBP4, RBBP6, RBM17, RBM3, RBM38, RBM39, RBMS1, RBPJ, RBX1, RCAN3, RCN2, RCSD1, RECQL, REEP3, REL, RELB, RESF1, REV3L, REXO2, RFC2, RFTN1, RGCC, RGL4, RGS1, RGS10, RGS16, RGS19, RGS2, RHBDD2, RHEB, RHOA, RHOB, RHOBTB3, RHOC, RHOG, RHOH, RILPL2, RIN3, RIPK2, RIPOR2, RNASE1, RNASEH2A, RNASEH2B, RNASEH2C, RNASEK, RNF130, RNF145, RNF149, RNF166, RNF167, RNF168, RNF181, RNF187, RNF19A, RNF213, RNPEPL1, ROMO1, RORA, RORC, RPA1, RPA2, RPA3, RPL10, RPL10A, RPL11, RPL12, RPL13, RPL13A, RPL15, RPL17, RPL18, RPL18A, RPL19, RPL22, RPL22L1, RPL23, RPL24, RPL26, RPL27, RPL27A, RPL28, RPL29, RPL3, RPL31, RPL32, RPL34, RPL35, RPL36, RPL36A, RPL36AL, RPL37, RPL37A, RPL39, RPL39L, RPL4, RPL41, RPL5, RPL7, RPL7A, RPL8, RPL9, RPLP0, RPLP1, RPS11, RPS12, RPS14, RPS15A, RPS18, RPS19, RPS2, RPS20, RPS24, RPS26, RPS27, RPS27A, RPS27L, RPS29, RPS4X, RPS4Y1, RPS5, RPS6, RPS6KA3, RPS8, RPS9, RPSA, RRBP1, RRM1, RSBN1, RSBN1L, RSRC2, RSRP1, RTKN2, RTN3, RTN4, RTRAF, RUNX3, S100A1, S100A10, S100A11, S100A13, S100A4, S100A6, S100B, S1PR5, SAE1, SAMD3, SAMHD1, SAMSN1, SAP18, SARAF, SASH3, SAT1, SATB1, SCAND1, SCML4, SCX, SDCBP, SDF2L1, SDF4, SEC11A, SEC11C, SEC13, SEC14L1, SEC61A1, SEC61B, SEC61G, SELENOH, SELENOK, SELENOM, SELENOP, SELENOS, SELENOW, SELL, SELPLG, SEPTIN1, SEPTIN11, SEPTIN2, SEPTIN6, SEPTIN7, SERBP1, SERF2, SERP1, SERPINB1, SERPINB9, SERPINH1, SERTAD1, SESN1, SET, SF3A2, SF3B2, SF3B6, SFPQ, SFT2D1, SGK1, SH2D1A, SH2D1B, SH2D2A, SH3BGRL, SH3BGRL3, SH3BP1, SH3GLB2, SH3KBP1, SHISA5, SHKBP1, SHMT2, SIGMAR1, SIK3, SIRPG, SIT1, SIVA1, SKAP1, SKIL, SKP1, SLA, SLAMF1, SLBP, SLC16A3, SLC20A1, SLC25A3, SLC25A36, SLC25A39, SLC25A5, SLC25A6, SLC2A3, SLC2A4RG, SLC38A1, SLC3A2, SLC4A10, SLC7A5, SLTM, SMAP1, SMAP2, SMARCB1, SMC1A, SMC2, SMC3, SMC4, SMCHD1, SMIM26, SMS, SNAP23, SNORC, SNRK, SNRNP25, SNRNP40, SNRNP70, SNRPA, SNRPB, SNRPC, SNRPD1, SNRPE, SNRPF, SNRPG, SNU13, SNX3, SNX5, SNX9, SOCS1, SOCS2, SOCS3, SOD1, SOD2, SON, SORL1, SPATS2L, SPG21, SPI1, SPN, SPOCK2, SPON2, SPP1, SPRY1, SPRY2, SPSB3, SPTBN1, SQSTM1, SRGN, SRI, SRM, SRP72, SRP9, SRPK1, SRPK2, SRRM2, SRSF10, SRSF11, SRSF2, SRSF4, SRSF5, SRSF7, SRSF9, SSR2, SSR3, SSR4, SSRP1, ST13, ST3GAL1, STAM, STARD3, STAT1, STAT3, STING1, STIP1, STK17A, STK17B, STMN1, STMP1, STOM, STRAP, STXBP2, SUB1, SUMO2, SUN2, SUPT16H, SUSD3, SYAP1, SYNE1, SYNE2, SYNGR2, SYNRG, SYPL1, SYTL1, SYTL3, TACC1, TAF15, TAF1D, TAF7, TAGAP, TAGLN2, TALDO1, TANK, TAP1, TAP2, TAX1BP1, TBC1D10C, TBC1D4, TBCB, TBX21, TBXT, TC2N, TCEAL4, TCF25, TCF7, TCIRG1, TCP1, TECR, TENT5C, TERF2IP, TES, TESC, TESPA1, TEX30, TF, TFDP1, TGFB1, TGFBR3, TGOLN2, THEM4, TIGIT, TIMM10, TIMM23, TIMP1, TIPARP, TK1, TKT, TLE1, TLE4, TLE5, TLK1, TLN1, TM7SF3, TM9SF2, TMA7, TMC8, TMED10, TMED2, TMED9, TMEM106C, TMEM109, TMEM123, TMEM14C, TMEM160, TMEM18, TMEM219, TMEM238, TMEM243, TMEM273, TMEM50A, TMIGD2, TMPO, TMSB10, TMSB4X, TMX1, TMX4, TNF, TNFAIP3, TNFAIP8, TNFRSF14, TNFRSF18, TNFRSF1B, TNFRSF25, TNFRSF4, TNFRSF9, TNFSF10, TNFSF11, TNFSF12, TNFSF13B, TNFSF14, TNFSF9, TNIK, TNIP1, TOB1, TOMM20, TOMM22, TOMM40, TOMM5, TOMM7, TOP2A, TOPBP1, TOX, TOX2, TP53I13, TPGS2, TPI1, TPM1, TPM3, TPM4, TPP1, TPST2, TPT1, TRA2A, TRA2B, TRADD, TRAF1, TRAF3IP3, TRAPPC1, TRAPPC5, TRAT1, TRIL, TRIM28, TRNAU1AP, TSC22D3, TSEN54, TSPO, TSPYL2, TSTD1, TTC38, TTC39C, TUBA1A, TUBA1B, TUBA1C, TUBA4A, TUBB, TUBB2A, TUBB4B, TUFM, TWF2, TXK, TXN, TXN2, TXNDC17, TXNIP, TYMP, TYMS, TYROBP, U2AF2, UBA1, UBA52, UBAC2, UBALD2, UBB, UBC, UBE2A, UBE2B, UBE2D2, UBE2H, UBE2J1, UBE2L3, UBE2L6, UBE2M, UBE2N, UBE2S, UBE3A, UCP2, UGCG, UGP2, UHRF1, UNG, UPP1, UQCC2, UQCR10, UQCR11, UQCRB, UQCRC1, UQCRFS1, UQCRH, UQCRQ, USO1, USP1, USP15, USP36, USP37, UXT, VAMP2, VAMP5, VBP1, VDAC1, VEGFA, VEGFB, VIM, VKORC1, VMA21, VOPP1, VRK1, VSIR, WAS, WBP2, WDR1, WDR54, WDR83OS, WIPF1, WNK1, WSB1, WTAP, WWP2, XBP1, XCL1, XCL2, XRCC5, XRN2, YBX1, YBX3, YEATS4, YIPF3, YPEL3, YRDC, YTHDC1, YWHAB, YWHAE, YWHAH, YWHAQ, YY1, ZAP70, ZBTB1, ZBTB16, ZBTB38, ZBTB7A, ZC3H12A, ZC3H7A, ZC3HAV1, ZCRB1, ZDHHC12, ZEB2, ZFAND2A, ZFAND5, ZFP36, ZFP36L1, ZFP36L2, ZNF292, ZNF331, ZNF683, ZNF706, ZNF800, ZWINT, ZYX

Column: CTM2-13-e1429-s002.xls-Table_S5-Unnamed_0
Caption: cells, unbiasedly determined by their gene profiles and canonical markers (Figure 1C and Table **S3**)  Supporting Information  Click here for additional data file
Genes (1927): A2M, AAK1, ABCA1, ABCG1, ABHD12, ABHD17A, ABL2, ABR, ABRACL, ACAN, ACAP1, ACP1, ACP5, ACSL1, ACSL5, ACTB, ACTG1, ACTN1, ACTN4, ACTR3, ADA2, ADAM10, ADAM19, ADAM28, ADAM8, ADAM9, ADAP2, ADAR, ADD3, ADGRE2, ADGRE5, ADIRF, ADISSP, AEBP1, AFF4, AGPAT1, AHNAK, AHR, AIF1, AIP, AKAP13, AKAP9, AKIRIN2, AKNA, AKR1A1, AKR1B10, AKR7A2, ALDH2, ALDOA, ALOX5, ALOX5AP, AMD1, AMPD2, ANAPC11, ANAPC16, ANKH, ANKRD10, ANKRD11, ANKRD12, ANKRD33B, ANKRD37, ANKRD44, ANPEP, ANTXR2, ANXA1, ANXA2, ANXA6, ANXA7, AOAH, AP1B1, AP1S2, AP2A2, APAF1, APBB1IP, APH1A, APLP2, APMAP, APOC1, APOE, APP, APPL1, APRT, ARAP1, AREG, ARF5, ARF6, ARGLU1, ARHGAP15, ARHGAP18, ARHGAP21, ARHGAP26, ARHGAP30, ARHGAP4, ARHGAP9, ARHGDIB, ARHGEF1, ARHGEF11, ARID4A, ARID4B, ARID5A, ARL4A, ARL4C, ARL6IP1, ARL6IP4, ARL6IP5, ARLN, ARPC1B, ARPC2, ARPC3, ARPC4, ARPC5, ARPP19, ARRDC3, ASAH1, ASAP1, ASB2, ASXL1, ATF3, ATF4, ATF5, ATF7IP, ATG3, ATM, ATOX1, ATP13A3, ATP1B1, ATP1B3, ATP2A2, ATP2B1, ATP5F1B, ATP5F1C, ATP5F1E, ATP5IF1, ATP5MC2, ATP5MC3, ATP5ME, ATP5MF, ATP5MG, ATP5MK, ATP5PD, ATP5PF, ATP5PO, ATP6AP1, ATP6AP2, ATP6V0A1, ATP6V0B, ATP6V0C, ATP6V0E1, ATP6V1B2, ATP6V1F, ATRAID, ATRX, AVPI1, AXL, B2M, B3GNT5, B4GALT1, BACC1, BACH1, BAG3, BASP1, BATF3, BAX, BAZ1A, BAZ2B, BCAT1, BCL11B, BCL2, BCL2A1, BCL2L11, BCL3, BCL7C, BEX3, BHLHE40, BID, BIN2, BIRC3, BLOC1S1, BLVRA, BLVRB, BMP2K, BNIP3, BOD1L1, BORCS5, BPTF, BRD2, BRI3, BRK1, BST2, BTF3, BTF3L4, BTG1, BTG2, BUB3, BUD23, BZW1, C12orf57, C18orf32, C19orf38, C19orf53, C1QA, C1QB, C1QBP, C1QC, C1QTNF3, C1orf162, C1orf21, C1orf54, C3, C3AR1, C5AR1, C6orf62, C9orf78, CA3, CACYBP, CADM1, CALHM6, CALM1, CALM2, CALM3, CALR, CAMK2D, CAP1, CAPG, CAPZA2, CAPZB, CARD16, CASP1, CAST, CAT, CAV1, CBL, CBR1, CCDC107, CCDC6, CCDC85B, CCDC88A, CCL17, CCL19, CCL2, CCL21, CCL22, CCL3, CCL3L1, CCL4, CCL4L2, CCL5, CCN2, CCND1, CCND2, CCND3, CCNH, CCNI, CCNL1, CCNT1, CCR1, CCR7, CCT2, CCT6A, CCT8, CD109, CD14, CD163, CD164, CD1C, CD1D, CD1E, CD2, CD24, CD247, CD300A, CD300C, CD300LB, CD33, CD37, CD3D, CD3E, CD3G, CD4, CD40, CD44, CD47, CD48, CD52, CD53, CD55, CD58, CD59, CD6, CD63, CD68, CD69, CD7, CD74, CD81, CD82, CD83, CD84, CD86, CD9, CD93, CD96, CD99, CDC37, CDC42, CDC42EP3, CDC42SE2, CDK2AP1, CDK2AP2, CDKN1A, CDKN1B, CEBPA, CEBPB, CEBPD, CELF2, CEP170, CEP350, CERS6, CFD, CFL1, CFLAR, CFP, CHCHD10, CHCHD2, CHD1, CHD2, CHD3, CHMP1B, CHMP4A, CHMP5, CHST11, CIITA, CIMAP1B, CIRBP, CITED2, CKB, CKLF, CKS2, CLEC10A, CLEC12A, CLEC2B, CLEC4A, CLEC5A, CLEC7A, CLEC9A, CLIC1, CLIC2, CLK1, CLNK, CLNS1A, CLTA, CLU, CMPK2, CMTM6, CNN2, CNOT2, COPS6, COPS9, COPZ1, CORO1A, COTL1, COX16, COX17, COX5A, COX5B, COX6A1, COX6B1, COX6C, COX7A1, COX7A2, COX7A2L, COX7B, COX7C, COX8A, COXFA4, COXFA4L2, COXFA4L3, CPM, CPNE3, CPVL, CREB5, CREG1, CREM, CRIP1, CRTAP, CRYAB, CRYBG1, CSDE1, CSF1R, CSF2RA, CSF3R, CSK, CSRNP1, CSRP1, CST3, CST7, CSTA, CSTB, CTNNB1, CTSA, CTSB, CTSC, CTSD, CTSH, CTSL, CTSS, CTSW, CTSZ, CUTA, CXCL10, CXCL16, CXCL2, CXCL3, CXCL8, CXCR3, CXCR4, CYB5A, CYB5R3, CYBA, CYBB, CYFIP1, CYLD, CYP27A1, CYP2S1, CYRIA, CYTH1, CYTH4, CYTIP, DAB2, DAPK1, DAPP1, DBN1, DCTPP1, DCXR, DDIT3, DDIT4, DDT, DDX21, DDX24, DDX3X, DDX3Y, DDX5, DEF6, DENND1B, DIAPH1, DMXL2, DNAJA1, DNAJB1, DNAJB11, DNAJC15, DNAJC3, DNAJC4, DNASE1L3, DNM2, DNMT1, DNPH1, DNTTIP2, DOCK10, DOCK2, DOCK4, DOCK8, DOK2, DPP7, DRAP1, DSE, DSTN, DUS1L, DUSP1, DUSP11, DUSP12, DUSP2, DUSP21, DUSP22, DUSP23, DUSP4, DUSP5, DYNC1H1, DYNLL1, DYNLRB1, DYNLT1, EBI3, ECRG4, EDEM1, EDF1, EEF1A1, EEF1B2, EEF1D, EEF1G, EEF2, EEIG2, EFEMP1, EFHD2, EGLN2, EGLN3, EGR1, EGR2, EHBP1L1, EID1, EIF1, EIF2AK2, EIF2S2, EIF3A, EIF3E, EIF3F, EIF3H, EIF3L, EIF3M, EIF4A1, EIF4A2, EIF4A3, EIF4B, EIF4E, EIF5, EIF6, ELF1, ELL2, ELMO1, ELOB, ELOC, ELOVL5, EMB, EMILIN2, EML4, EMP3, ENG, ENO1, ENSA, ENTPD1, EPB41L3, EPC1, EPSTI1, ERH, ERICH1, ERN1, ESYT2, ETHE1, ETS1, ETS2, ETV3, ETV6, EVI2A, EVI2B, EVL, EWSR1, EZR, F13A1, FAM107B, FAM133B, FAU, FBP1, FBXO27, FCER1A, FCER1G, FCGR1A, FCGR2A, FCGR2B, FCGR3A, FCGRT, FCHO2, FCHSD2, FCN1, FERMT3, FES, FGL2, FGR, FILIP1L, FIS1, FKBP1B, FKBP2, FLI1, FLNA, FLOT2, FLT1, FLT3, FLT3LG, FMNL1, FMNL2, FMOD, FN1, FNBP1, FNDC3A, FNDC3B, FNIP1, FNIP2, FOLR2, FOS, FOSB, FOSL2, FOXN3, FOXO3, FOXP1, FPR1, FPR3, FRMD4A, FRMD4B, FSCN1, FTL, FUCA1, FUNDC2, FUS, FXR1, FXYD5, FYB1, FYN, FYRD1, FYTTD1, G0S2, G3BP2, GAA, GABARAP, GABARAPL1, GABARAPL2, GADD45A, GADD45B, GADD45G, GADD45GIP1, GAPDH, GATM, GBP1, GBP2, GBP4, GBP5, GCA, GCC2, GDI2, GEM, GGA1, GIMAP4, GIMAP7, GK, GLA, GLIPR1, GLIPR2, GLS, GLTP, GLUD1, GLUL, GM2A, GNA13, GNA15, GNAI2, GNAQ, GNAS, GNB2, GNG10, GNG2, GNG5, GNS, GPAT3, GPBP1, GPCPD1, GPNMB, GPR137B, GPR157, GPR183, GPR34, GPR65, GPRIN3, GPX4, GRAMD1A, GRB2, GRINA, GRK2, GRN, GRSF1, GSN, GSTK1, GSTP1, GTF2A2, GTF2B, GTF3A, GUK1, GYPC, GZMA, GZMK, GZMM, H1-10, H2AX, H2AZ1, H2AZ2, H3-3A, H3-3B, H4C3, HAVCR2, HBEGF, HCAR2, HCK, HCLS1, HCST, HDAC9, HDLBP, HECA, HERC5, HERPUD1, HEXA, HEXB, HGSNAT, HIF1A, HIGD2A, HINT1, HLA-A, HLA-B, HLA-C, HLA-DMA, HLA-DMB, HLA-DOA, HLA-DOB, HLA-DPA1, HLA-DPB1, HLA-DQA1, HLA-DQA2, HLA-DQB1, HLA-DQB2, HLA-DRA, HLA-DRB1, HLA-DRB5, HLA-E, HLA-F, HMGA1, HMGN1, HMGN2, HMGN3, HMOX1, HNMT, HNRNPA0, HNRNPA1, HNRNPA2B1, HNRNPH1, HNRNPK, HNRNPL, HNRNPU, HOOK2, HOPX, HPS5, HSBP1, HSP90AA1, HSP90AB1, HSP90B1, HSPA1A, HSPA1B, HSPA5, HSPA6, HSPA8, HSPA9, HSPB1, HSPD1, HSPE1, HSPH1, ICAM1, ICAM3, ID2, IDH2, IDO1, IDS, IER2, IER3, IER5, IER5L, IFI16, IFI27, IFI27L2, IFI30, IFI35, IFI44L, IFI6, IFIH1, IFIT1, IFIT2, IFIT3, IFITM1, IFITM2, IFITM3, IFNGR1, IFNGR2, IFRD1, IFT20, IFT25, IGF1, IGFBP2, IGFLR1, IGSF6, IK, IKZF1, IL10RA, IL13RA1, IL16, IL17RA, IL1B, IL1RN, IL2RG, IL32, IL4I1, IL6R, IL6ST, IL7R, IMPDH2, INPP5D, INSIG1, INTS6, IQGAP1, IQGAP2, IRAK3, IRF1, IRF2BP2, IRF7, IRF8, IRS2, ISCU, ISG15, ISG20, ISG20L2, ITGA4, ITGA5, ITGAM, ITGAX, ITGB2, ITGB7, ITM2A, ITM2B, ITM2C, ITPR2, ITSN2, IVNS1ABP, JAK1, JAK2, JAML, JARID2, JMJD1C, JOSD1, JPT1, JTB, JUN, JUNB, JUND, KCNA5, KCNK6, KCTD12, KDELR1, KDELR2, KDM2A, KDM2B, KDM6B, KIF2A, KLF10, KLF13, KLF2, KLF4, KLF6, KLRB1, KMT2A, KMT2C, KMT2E, KRT10, KRT18, KRT19, KRT8, KRT81, KRTCAP2, KYNU, LACTB, LAD1, LAIR1, LAMP1, LAMP2, LAMP3, LAMTOR5, LAP3, LAPTM5, LAT, LAT2, LBH, LCK, LCP1, LCP2, LDHA, LDHB, LDLRAD4, LEPROTL1, LFNG, LGALS1, LGALS2, LGALS3, LGALS3BP, LGALS9, LGMN, LHFPL2, LILRB1, LILRB2, LILRB3, LILRB4, LIMD2, LIME1, LIMS1, LIPA, LITAF, LMNA, LMO2, LMTK3, LNPEP, LPAR6, LPCAT2, LPP, LPXN, LRP1, LRRFIP1, LRRFIP2, LRRK1, LSM3, LSM5, LSM6, LSM7, LSP1, LST1, LTB, LTC4S, LUC7L3, LY6E, LY75, LYN, LYRM4, LYST, LYZ, MACF1, MACROH2A1, MAF, MAFB, MAFF, MALT1, MAN1A1, MAN2B1, MANBA, MAP2K1, MAP2K3, MAP3K13, MAP3K2, MAP3K8, MAP4, MAPRE2, MARCKS, MARCKSL1, MAT2A, MBD2, MBNL1, MBOAT7, MBP, MCL1, MCOLN1, MCOLN2, MCTP1, MCUR1, MDFIC, MDH1, MDH2, MEA1, MED13L, MEF2A, MEF2C, METRNL, MFSD1, MFSD12, MGAT1, MGAT4A, MGLL, MGST1, MGST3, MICAL1, MICOS10, MIDN, MIER1, MIF, MIS18BP1, MKNK1, MMP19, MMP9, MNDA, MOB1A, MOB3B, MORF4L1, MPC2, MPEG1, MPG, MPHOSPH8, MPP1, MRC1, MRGPRX3, MRPL20, MRPL41, MRPL51, MRPL57, MRPS21, MRPS6, MS4A4A, MS4A6A, MS4A7, MSN, MSR1, MT-ATP6, MT-ATP8, MT-CO1, MT-CO2, MT-CO3, MT-CYB, MT-ND1, MT-ND2, MT-ND3, MT-ND4, MT-ND4L, MT-ND5, MT-ND6, MT1E, MT1X, MT2A, MTDH, MTHFD2, MTSS1, MVP, MX1, MX2, MXD1, MYADM, MYCBP2, MYD88, MYH9, MYL12A, MYL12B, MYL6, MYLIP, MYO1E, MYO1F, MYO5A, MYO9B, MZT2A, MZT2B, N4BP2L1, N4BP2L2, NAAA, NABP1, NACA, NAF1, NAGK, NAIP, NAMPT, NANS, NAP1L1, NAPA, NASP, NBPF26, NCCRP1, NCF1, NCF2, NCF4, NCKAP1L, NCOR1, NCOR2, NDEL1, NDNF, NDRG2, NDUFA1, NDUFA13, NDUFA2, NDUFA3, NDUFA7, NDUFAB1, NDUFAF3, NDUFB1, NDUFB10, NDUFB11, NDUFB2, NDUFB3, NDUFB4, NDUFB5, NDUFB6, NDUFB7, NDUFC1, NDUFC2, NDUFS4, NDUFS5, NDUFS6, NDUFV2, NECAP2, NECTIN2, NEDD8, NENF, NET1, NEU1, NFAT5, NFATC2, NFE2L2, NFIC, NFIL3, NFKB1, NFKB2, NFKBIA, NFKBID, NFKBIE, NFKBIZ, NHERF1, NHP2, NIBAN1, NICOL1, NINJ1, NKG7, NKTR, NLRP3, NME2, NME4, NMI, NOL7, NOP10, NOP53, NOP58, NOSIP, NPC2, NPL, NPM1, NR4A1, NR4A2, NR4A3, NRARP, NRIP1, NRP1, NRP2, NSA2, NSD3, NSMCE1, NUB1, NUCLEOLIN, NUDT4, NUFIP2, NUPR1, OAS1, OAS2, OAS3, OGFRL1, OLA1, OLR1, OPN3, ORAI1, OSBPL8, OSM, OST4, OSTF1, OTUD1, OXA1L, OXSR1, P4HB, PABPC1, PABPN1, PAG1, PAIP2, PAK1, PALM2AKAP2, PAPSS2, PARK7, PARP14, PARP8, PARVG, PAXX, PCBD1, PCBP1, PCF11, PCNP, PDCD4, PDCD5, PDE4A, PDE4B, PDE4DIP, PDE7A, PDIA3, PDLIM1, PDLIM7, PDXK, PEA15, PEBP1, PECAM1, PELI1, PER1, PFDN5, PFKFB3, PFKL, PFN1, PHACTR1, PHACTR2, PHB1, PHF11, PHF3, PHLDA1, PHLDA2, PHPT1, PIAS1, PICALM, PID1, PIK3IP1, PIK3R1, PILRA, PIM1, PIM2, PIM3, PIP4K2A, PITPNA, PKIB, PKM, PLAAT3, PLAAT4, PLAU, PLAUR, PLBD1, PLCB2, PLCD1, PLD3, PLD4, PLEC, PLEK, PLEK2, PLEKHM2, PLEKHO1, PLEKHO2, PLIN2, PLK3, PLP2, PLPP1, PLSCR1, PLTP, PLXDC2, PLXND1, PMAIP1, PNISR, PNP, PNRC1, POLD4, POLR1F, POLR2A, POLR2E, POLR2J, POLR2L, POU2F2, PPA1, PPARD, PPDPF, PPIA, PPIF, PPM1M, PPP1CB, PPP1R10, PPP1R12A, PPP1R14B, PPP1R15A, PPP1R15B, PPP1R18, PPP1R2, PPP1R21, PPP2R5C, PPP4R3A, PPT1, PQBP1, PRAM1, PRCP, PRDM1, PRDM11, PRDX1, PRDX3, PRDX5, PRDX6, PREX1, PRKAR2B, PRKCB, PRKCH, PRMT2, PRMT9, PRNP, PRPF38B, PRR13, PRRC2C, PSAP, PSIP1, PSMA2, PSMA3, PSMA4, PSMA6, PSMA7, PSMB1, PSMB10, PSMB8, PSMB9, PSMC2, PSMC6, PSMD4, PSMD8, PSME1, PSME2, PSTPIP1, PSTPIP2, PTAFR, PTGER4, PTGES2, PTGES3, PTMA, PTMS, PTP4A2, PTPN1, PTPN11, PTPN12, PTPN13, PTPN2, PTPN6, PTPN7, PTPRC, PTPRCAP, PTPRE, PTPRJ, PURA, PURB, QKI, QPCT, QSOX1, R3HDM4, RAB10, RAB11A, RAB11FIP1, RAB20, RAB24, RAB29, RAB31, RAB32, RAB3B, RAB5A, RAB5C, RAB5IF, RAB7A, RAB7B, RAB8B, RAB9A, RABGAP1L, RAC1, RAC2, RACK1, RAD21, RALA, RALGAPA1, RALGDS, RALY, RAN, RANBP2, RAP1A, RAP1B, RAP2B, RAPGEF1, RARA, RARRES2, RASAL3, RASD1, RASGEF1B, RASSF2, RASSF4, RASSF5, RBBP6, RBL2, RBM25, RBM3, RBM38, RBM39, RBM47, RBPJ, RBX1, RCC2, RCN2, RCOR1, RCSD1, REEP5, REL, RELB, REPIN1, RESF1, REST, REV3L, RFTN1, RGCC, RGL1, RGS1, RGS10, RGS11, RGS12, RGS2, RGS21, RHBDF2, RHEB, RHOA, RHOB, RHOBTB3, RHOC, RHOF, RHOG, RHOH, RHOQ, RHOU, RILPL2, RIN3, RIPK2, RNASE1, RNASE11, RNASE6, RNASET2, RNF115, RNF13, RNF130, RNF139, RNF144B, RNF145, RNF149, RNF181, RNF19A, RNF213, RNF5, RNH1, ROCK1, ROMO1, RORA, RPL10, RPL10A, RPL11, RPL12, RPL13, RPL14, RPL15, RPL17, RPL18, RPL18A, RPL19, RPL21, RPL22, RPL23, RPL23A, RPL24, RPL26, RPL27, RPL27A, RPL28, RPL29, RPL3, RPL30, RPL31, RPL32, RPL34, RPL35, RPL35A, RPL36, RPL36A, RPL36AL, RPL37, RPL37A, RPL38, RPL39, RPL4, RPL41, RPL5, RPL6, RPL7A, RPL8, RPL9, RPLP0, RPLP1, RPLP2, RPS11, RPS12, RPS13, RPS14, RPS15, RPS15A, RPS16, RPS18, RPS19, RPS2, RPS20, RPS21, RPS23, RPS24, RPS25, RPS26, RPS27, RPS27A, RPS27L, RPS28, RPS29, RPS3, RPS3A, RPS4X, RPS4Y1, RPS5, RPS6, RPS7, RPS8, RPS9, RPSA, RPSA2, RSAD2, RSBN1L, RSF1, RSL1D1, RSRC2, RSRP1, RTCB, RTN1, RTN4, RUBCNL, RUFY3, RUNX1, RUNX3, RWDD1, S100A1, S100A10, S100A11, S100A13, S100A4, S100A6, S100A8, S100A9, S100B, SAMD9L, SAMHD1, SAMSN1, SARAF, SAT1, SATB1, SCAF11, SCARB2, SCCPDH, SCNM1, SCP2, SCPEP1, SDC3, SDCBP, SDCCAG8, SDHC, SDHD, SDS, SEC11A, SEC61B, SEC61G, SECTM1, SELENOK, SELENOM, SELENOP, SELENOW, SELPLG, SEM1, SEMA4A, SEPHS2, SEPTIN1, SEPTIN6, SEPTIN7, SEPTIN9, SERF2, SERP1, SERPINA1, SERPINB1, SERPINB11, SERPINB9, SERPINF1, SERPINF2, SERPING1, SERTAD1, SETX, SF1, SF3A1, SF3B1, SF3B2, SF3B6, SFPQ, SFT2D2, SGK1, SH2B3, SH3BGRL, SH3BGRL3, SH3BP5, SHISA5, SHTN1, SIAH2, SIGIRR, SIGLEC1, SINHCAF, SIRPA, SKAP1, SKIL, SKP1, SLA, SLAMF7, SLAMF8, SLC11A1, SLC15A3, SLC1A3, SLC1A5, SLC25A19, SLC25A37, SLC25A5, SLC25A6, SLC2A3, SLC2A5, SLC37A2, SLC38A2, SLC3A2, SLC40A1, SLC43A2, SLC43A3, SLC46A3, SLC4A7, SLC7A5, SLC8A1, SLCO2B1, SLIRP, SMAD7, SMAP2, SMARCA2, SMCHD1, SMCO4, SMDT1, SMIM14, SMIM26, SNAI1, SNN, SNORC, SNRPB, SNRPD2, SNRPD3, SNRPF, SNU13, SNX10, SNX2, SNX29, SNX3, SNX31, SNX6, SNX9, SOAT1, SOCS1, SOCS3, SOD1, SOD2, SON, SORL1, SP100, SP110, SPAG9, SPATS2L, SPEN, SPG21, SPI1, SPINT2, SPN, SPNS1, SPOCK2, SPP1, SPPL2A, SPRED1, SPSB3, SPTAN1, SPTBN1, SQSTM1, SRGAP2, SRGN, SRI, SRP14, SRP19, SRP9, SRRM2, SRSF10, SRSF11, SRSF2, SRSF5, SRSF7, SSB, SSBP1, SSBP4, SSH2, SSPN, SSR3, ST13, ST3GAL1, ST8SIA4, STAB1, STARD7, STAT1, STAT3, STING1, STK10, STK17A, STK17B, STK38L, STK4, STMP1, STX11, STX4, STXBP2, SUB1, SULF2, SUMO2, SUN2, SUSD6, SWAP70, SYAP1, SYF2, SYNE2, SYNGR2, SYNRG, TACC1, TACSTD2, TAF10, TAF1D, TAGAP, TAGLN2, TALDO1, TAMALIN, TANK, TAOK3, TAP1, TAP2, TAPBP, TASL, TBC1D10C, TBC1D4, TBC1D7, TBC1D8, TBCA, TBXAS1, TBXT, TC2N, TCEA1, TCEAL4, TCF12, TCF25, TCF4, TCIRG1, TECR, TENT5C, TERF2IP, TES, TET2, TF, TFEC, TFRC, TGFB1, TGFBI, TGFBR1, TGIF1, THBD, THEMIS2, TIMM8B, TIMP1, TIMP2, TKT, TLE5, TLN1, TLR2, TLR4, TMA7, TMBIM6, TMED2, TMED5, TMEM109, TMEM14A, TMEM14B, TMEM14C, TMEM165, TMEM176A, TMEM176B, TMEM179B, TMEM219, TMEM230, TMEM258, TMEM259, TMEM50B, TMEM51, TMSB10, TMSB4X, TNF, TNFAIP2, TNFAIP3, TNFAIP8, TNFRSF10B, TNFRSF14, TNFRSF1B, TNFSF10, TNFSF13, TNFSF13B, TNIP1, TNKS, TOB1, TOM1, TOMM20, TOMM5, TOMM6, TOMM7, TOP1, TPI1, TPM1, TPM3, TPMT, TPP1, TPT1, TRA2B, TRABD, TRADD, TRAF1, TRAF3IP3, TRAPPC1, TREM1, TREM2, TRIB1, TRIL, TRIM22, TRIP10, TRIR, TRMT112, TSC22D2, TSC22D3, TSPAN33, TSPAN4, TSPO, TSPYL2, TTC19, TTC39C, TTYH3, TUBA1A, TUBA1B, TUBA1C, TUBA4A, TUBB, TUBB1, TUBB4B, TUBGCP2, TWF2, TXN, TXNDC17, TXNIP, TXNL4A, TYMP, TYROBP, UBA52, UBB, UBC, UBD, UBE2E2, UBE2F, UBE2L6, UBE2N, UBE2S, UBE2V1, UBL5, UBL7, UBXN1, UCP2, UGCG, UNC119, UNC93B1, UPP1, UQCR10, UQCR11, UQCRB, UQCRH, UQCRQ, USF2, USP15, USP3, USP31, USP36, UTRN, UVRAG, VAC14, VAMP3, VAMP5, VAMP8, VASH1, VASP, VAV3, VCAN, VDAC2, VEGFA, VEGFB, VIM, VKORC1, VMO1, VMP1, VOPP1, VPS13C, VPS29, VPS37B, VSIG4, VSIR, VTI1B, WARS1, WARS2, WAS, WASHC4, WDFY4, WDR1, WDR33, WDR83OS, WIPF1, WNK1, WSB1, WTAP, XAF1, XBP1, XCR1, YBX1, YBX3, YME1L1, YPEL5, YWHAE, YWHAH, ZBTB10, ZC3H12A, ZC3HAV1, ZCRB1, ZEB2, ZFAND5, ZFHX3, ZFP36, ZFP36L1, ZFP36L2, ZFYVE16, ZMIZ1, ZNF267, ZNF292, ZNF331, ZNF385A, ZSWIM6, ZYX
